Source: Rummagene, which extracts columns of genes from supplementary tables. Genes are given as human symbols even where the study used another organism, and not in the table's order.

Genes (5): FUS, EIF4A3, LIN28A, AGO2, PTBP1
Column: 41598_2018_Article_27837.nxml--RBP
Caption: To investigate the possibility of circPVRL**3**  circPVRL3 binding proteinsAGO2FUSLIN28APTBEIF4A3

Paper: PMC6031698
